Paper: PMC9911856
Gene lists read by software from the paper's tables and supplementary files (Rummagene). Names were converted to human gene symbols, whatever the organism studied; row order is not kept.

Column: mmc1.docx-0-Symbol
Caption: Supplementary material
Genes (21): C12orf57, BBS9, CKLF, PLAC8, POLR3H, POLR3F, C2, C6, SUPT20H, TBL1XR1, C3, MIEN1, POLR3E, CD82, CNOT11, C5, C4A, C9, NUCLEOLIN, C7, POLR3G
